Paper: PMC5415801
Source: Rummagene, which extracts columns of genes from supplementary tables. Genes are given as human symbols even where the study used another organism, and not in the table's order.

Column: 12913_2017_Article_2251.nxml--Unnamed_0
Caption: to persons and items separation for each of the domains are presented in Table **7**  Persons and items separation indexes for the nine domainsD1ItemD2D3D4D5D6D7D8D9
Genes (6): ACKR2, CENPX, DIO2, DIO3, MAB21L3, UBA7
